Paper: PMC6888929
Gene lists read by software from the paper's tables and supplementary files (Rummagene). Names were converted to human gene symbols, whatever the organism studied; row order is not kept.

Column: 13287_2019_1463_MOESM1_ESM.docx-0-Primary_anbibody
Caption: More experimental details are described in Additional file **1**  Additional file 1. Supporting information
Genes (10): AFP, ONECUT1, FOXA2, SOX17, ALB, SOX9, KRT19, KRT7, CYP3A4, POU5F1

Column: 13287_2019_1463_MOESM1_ESM.docx-2-Gene
Caption: More experimental details are described in Additional file **1**  Additional file 1. Supporting information
Genes (10): SHH, MYC, ALB, KRT19, GAPDH, SOX17, PDX1, IHH, CDX2, AFP
